Paper: PMC5641096
Source: Rummagene, which extracts columns of genes from supplementary tables. Genes are given as human symbols even where the study used another organism, and not in the table's order.

Column: oncotarget-08-71867-s002.docx-0-Gene_name
Caption: containing 84 metatasis-related genes. Knockdown of Barx1 upregulates the expression of several metastasis-related genes (**Supplementary Table 1**)
Genes (81): APC, BRMS1, CCL7, CD44, CD82, CDH11, CDH6, CHD4, COL4A2, CST7, CTBP1, CTNNA1, CTSK, CTSL, CXCL12, CXCR2, CXCR4, DENR, EPHB2, ETV4, EWSR1, FAT1, FGFR4, FLT4, FXYD5, GNRH1, HGF, HPSE, HRAS, HTATIP2, IGF1, IL18, IL1B, ITGA7, ITGB3, KISS1, KISS1R, KRAS, MCAM, MDM2, MET, METAP2, MGAT5, MMP10, MMP11, MMP13, MMP2, MMP3, MMP7, MMP9, MTA1, MTSS1, MYC, MYCL, NF2, NME1, NME4, NR4A3, PLAUR, PNN, PTEN, RB1, RORB, RPSA, SERPINE1, SET, SMAD2, SMAD4, SRC, SSTR2, SYK, TCF20, TGFB1, TIMP2, TIMP3, TIMP4, TNFSF10, TP53, TRPM1, TSHR, VEGFA
